Gene lists read by software from the paper's tables and supplementary files (Rummagene). Names were converted to human gene symbols, whatever the organism studied; row order is not kept.

Genes (62): MEF2D GSX2 GATA6 ONECUT1 CUX2 HOXA10 NFAT5 POU3F3 ONECUT3 SRY PHOX2A FOXB1 CDX1 TBP NFATC3 HNF1B FOXA1 POU4F2 NFE2 ONECUT2 HNF1A MNX1 MEF2B LMX1A FOXC1 NKX6-1 IRF2 HOXD13 FOXC2 NKX6-2 LIN54 POU3F1 JUND RXRG HOXB13 FOXP2 POU4F1 CDX2 SOX8 NFIL3 CUX1 POU4F3 FOSL2 HNF4G HOXA13 NFATC2 FOXI1 PROP1 JDP2 FOSL1 FOXP1 IRF7 GMEB2 RXRB MEF2C NFATC1 JUNB ZNF384 MEF2A FOS HOXC13 IRF1
Column: elife-80840-supp7.xlsx-BINDetect_Scores-OAC
Caption: HNF1 in OAC-specific regions and conversely higher p53-binding activity in Barrett’s-specific regions (Figure 3C; **Supplementary file 7**)  BINDetect scores

Genes (17): ETV5 TP53 CLOCK TP63 ZNF263 PAX9 PAX5 HINFP TP73 E2F1 ZBTB33 EGR1 CTCF ZBTB7A PAX1 USF2 MLXIPL
Column: elife-80840-supp7.xlsx-BINDetect_Scores-BO
Caption: HNF1 in OAC-specific regions and conversely higher p53-binding activity in Barrett’s-specific regions (Figure 3C; **Supplementary file 7**)  BINDetect scores

Genes (392): IPCEF1 IER5L CHST12 LTBR ATG5 FAM25C ENSA ZNF451 LRATD2 MPHOSPH8 KCNV2 TUBB4B RBBP8 ZNF606 KCMF1 JUP SLC25A45 MGAM KY CNOT6 AP1S3 CYP2S1 ARHGEF4 CEP128 BCL3 MEX3B CFAP144 C20orf144 PPP1R16B GLI2 HGSNAT RPL22L1 EMSY MPHOSPH6 BUB3 ZNF417 SRPX2 TOB1 AKR1C1 PRP4K PAQR7 DDX56 CCDC80 MBNL1 CYREN EIF4EBP1 MYLK4 LCA5 LZTS3 SLC10A6 SOCS1 VPS13B AEBP2 FEM1B MRPL33 AP2S1 ETV1 SLC25A32 CLDN3 PFKFB3 HAVCR1 OR13H1 DDX47 MAGIX H2BC11 CLDN4 SERPINB1 SPOPL HCAR1 RGPD1 ACP6 BATF3 CRIP3 DENND1B NOD2 ZBED11 VOPP1 DUSP6 DDX18 FRS2 ZFP36L1 POC1B CD47 GPR157 PANX1 HS6ST1 FBXW4 LMO3 NKAIN3 MSANTD4 TNIP1 ADM NXPH1 SEMA4D TNFRSF11B CHMP6 PPP3R2 AKR1E2 LOXL2 CALML5 GDAP1 CIMAP1B SPMIP3 FITM2 WNT11 ASCL2 SIPA1L1 NRN1 DNASE1 BCL2L10 MGST1 TAF8 HCCS H2BC17 GPRIN3 FIBIN RAB28 H4C5 LCN12 ITGA2 SLC45A3 SOD2 RASGEF1B HAAO SAT1 ARFIP2 PCDH1 GRB7 RGS1 KSR1 NCOA1 CMC1 MRPL14 MAPK13 BCORL1 CCNE1 OLFM4 PLCB1 TANC2 SYTL2 MYEOV ZNF185 PGLYRP3 FAM20C TLR4 CFAP69 FAM50B OR4D9 MDM4 CASD1 SUSD1 EPPK1 HSP90AA1 CYP2A6 KITLG PCDHGA1 VPS45 DLEU7 CIMAP1A ZFP64 RMI2 SPINK1 HSPA6 TRAF2 PPIAL4G PIK3CG ZNF117 ZNF706 KPNB1 NBPF9 TULP4 ZNF813 SP3 ZNF680 GUCA1B ARHGAP32 C10orf120 PIM3 DNAAF2 CMTR1 PMFBP1 CD160 SMOX KCNS1 SSUH2 TPRG1 VN1R1 DYRK2 FZD5 FOXQ1 SGK2 CDCA2 MCL1 DUSP5 STS MTAP MTUS1 NRSN2 EML6 IL7 CDCA7 C20orf173 SNAI1 ZNF486 CYP2E1 NBPF8 SLFN12L OSGIN2 SLC38A4 GPR132 GGCT IL10 ZNF462 LGMN MED30 NMBR PLAAT2 TBC1D1 SPIN2B FADD PPP1R15B MID1 BCL6 DCAF4L1 RNF135 DNAH5 TRIM7 BEX3 CDRT4 HECW1 MCM5 TMPRSS5 CLDN14 SSB OPHN1 TRH PRELID2 SHOC1 LYPLAL1 FSCB GNL3L LYZ LRGUK CABLES1 NEMP2 RUNX2 SPRTN CCDC102B NAPEPLD ADGRG1 AOC1 RNF38 TAS2R38 AGR3 WDR19 BCKDHB RPS21 DDX43 PPARGC1A CA4 ZNF217 FAM53A GTF3A ZNF184 DNAJC6 CRIPT ATG16L2 A4GALT SLC60A2 GRIP1 RAD23B KRABD4 DNHD1 ZSCAN10 ARHGAP35 ADNP GPKOW SLC5A12 C1GALT1 ZC3H12D ZNF678 HERPUD2 MFSD1 ENOPH1 GTPBP4 BNIP3L H1-3 PROS1 CENPW ITGA6 BMPER FAM53B SHB ZHX3 THBS1 NTAQ1 ABAT BRI3 RBM15 IRF2BPL CALCR HNF4A SNX11 ARGLU1 TRAF6 FBXO32 RRM2 ATPSCKMT GDAP2 PTBP1 WDR49 FCGR2A STIP1 NBPF20 GCNT1 HILPDA LAMA5 TDRP ZNF493 HECTD1 NUDCD1 TUBGCP3 MADCAM1 NOLC1 MYBL2 GLIS2 PPCDC RPRML ASXL1 SIRPA NUP35 ARHGEF18 SPCS3 GNE PTCD2 TARS1 MGA NCKAP5 PLSCR2 TLNRD1 PRSS16 OR2AG2 CMTM6 PRRC2B PRDM1 H3C4 DNAJC21 CHRDL2 DOCK1 CHST15 ZNF782 ATP2A2 TTLL2 URB2 H2AC6 NUDT12 SLC9A8 ARL4A LRRC37A3 ATP13A3 SMIM8 TMEM218 PAX8 RHOT1 GNG10 MARS2 TSPAN9 DNMT3A TCF20 CRELD2 GGTLC2 CFAP126 ZNF732 PIK3CB MMP8 FBN1 OR2B2 ZNF524 CDC42SE2 IZUMO1R SERINC2 NAV1 TRPA1 GABRP HSD17B12 ELF3 ABCB7 RIC1 CNBP HIVEP1 NHSL1 NRG1
Column: elife-80840-supp2.xlsx-OAC_DEE_genes-Gene_Name; elife-80840-supp2.xlsx-OAC_DEE_genes-Gene_Name2
Caption: fold; p-valueadj <0.05; Figure 1B and found 959 to be significantly upregulated in OAC (**Supplementary file 2**)  eRNAs upregulated in OAC

Genes (220): KDM7A PLA2G4D CRACR2B SPHK2 TNS3 ZMYND8 TRIM46 IL40 SLC38A10 GPRC5C SREBF1 NTMT1 MTCL1 ZDHHC7 SRF UBALD2 ERN1 CCND1 NRSN2 PFKFB3 CEACAM3 PIP5K1B SLC22A23 ADAMTSL4 IMPA2 PBX4 EPN3 MKNK2 SEMA4B CAPN5 SLCO4A1 SLCO2B1 FNDC3B MCF2L ARID4B DRC10 GAREM1 EFNA1 PARP1 KALRN DNAJB12 FGF3 MPRIP LGMN CUEDC1 S100A11 ALDH3A1 STK24 TRNP1 RECQL5 HES1 TOR4A MRPS10 TNFRSF1A MYO15B SPRED3 SPIRE2 NOTCH1 PEX26 TMEM141 RSPH1 FOXP4 ZKSCAN1 SYTL2 IDH2 HES4 MCFD2 FUT2 KCMF1 GCOM1 CDC42EP1 KRT8 TMEM45B RUNX2 PRSS23 ZNF598 PHYHD1 USP3 NCOR1 IGFL4 CXCL17 ANO8 TOB1 C15orf62 PLA2G6 PLEKHF2 QSOX1 PAK4 CEACAM16 MYEOV RFC2 NANOS3 AKR1C2 HK2 XBP1 SLC25A2 KIF13B SOS2 MAFF PIRT BAIAP2 GLI4 IGFL1 ATP9A C19orf33 EEIG1 MSI2 TXNDC2 AHDC1 SDC1 RHPN2 LAMTOR4 FOXA2 B3GNT3 CD9 PLB1 RBCK1 ARFGAP1 BRD1 S100A16 BARX2 SLC39A11 LIPH LMNA TNFRSF10B OXR1 TFEB VAPA UBE2H MYO18A OGFR RALGDS CEACAM6 PDXK ZC3H4 ABCC4 SERTAD1 SORL1 FOXQ1 FOS IER5 CLMN FABP5 VEGFA SLC35B2 VIL1 KMT2E WWC1 TTYH3 CEBPA SIPA1L3 HSD11B2 NEK8 BCL2L1 DPYSL2 FRS3 RAB20 RAB4A ADGRF1 TEX44 GRAMD1A NT5C SNU13 MAX CCDC200 TUBD1 SLC37A1 MRPS18A SLC45A4 PTMA MYH9 DUSP4 CAMK2N1 SPNS2 TPM4 LTBP4 CGN RFC3 FOSB MAGI1 AZIN1 ZNF706 LSM4 CHD2 SYPL1 IGSF9B TSKU SLC5A10 BMF MTA3 UBE2V1 MICAL2 TST S100A10 PKDCC CYP2S1 ETFB ABTB2 ASB7 OSBPL7 BACE2 AGR2 GATA6 PTTG1IP SLC7A7 ADAP1 FBXW10B PPP1R14A PTPN3 ELF3 ABLIM1 REXO1 NAGLU MLPH MNT BFSP1 EPHA2 SPTBN1 CRIP2 YWHAZ
Column: elife-80840-supp5.xlsx-C_High_confidence_SEs-Gene_target
Caption: ChIP-seq (for histone activation marks) and ATAC-seq (for open chromatin) (Figure 2—figure supplement 3A; **Supplementary file 5**)  Super enhancers

Genes (73): AKR1C2 KDM7A TRNP1 XBP1 NT5C SNU13 CDC42EP1 TMEM45B ELF3 MYEOV SLC45A4 CEACAM6 HES1 GLI4 LSM4 DUSP4 HES4 MICAL2 DNAJB12 SLC29A1 SYTL2 NAGLU BCL2L1 FABP5 RAB4A UBALD2 BAIAP2 NRSN2 SLC7A7 PLA2G4D TOB1 TSKU TEX44 TNFRSF1A PARP1 MKNK2 MYH9 SLC38A10 MTA3 TOR4A KCMF1 CRIP2 MAX S100A11 MRPS10 PEX26 KMT2E AGR2 RSPH1 EPHA2 ARID4B TST FOSB DRC10 KRT8 ANO1 PTMA BACE2 CYP2S1 CEACAM3 SDC1 NANOS3 MNT PTPA FOS CEACAM16 SPIRE2 ZNF706 VMP1 USP3 PIM3 CHD2 PFKFB3
Column: elife-80840-supp5.xlsx-C_High_confidence_SEs-Gene_target_1
Caption: ChIP-seq (for histone activation marks) and ATAC-seq (for open chromatin) (Figure 2—figure supplement 3A; **Supplementary file 5**)  Super enhancers

Genes (864): AMPD2 GCNT1 TLR4 HOXA13 IL7 STIP1 EFNB1 EIF4A2 ATPSCKMT CCNE1 VPS13B GTF3A GPR3 HECW1 FRMD3 C20orf144 RAB27B MRPL27 ATP6V1B2 NEMP2 ARHGEF19 DHRS12 ZNF117 NHSL1 MREG H4C16 NANS OTOGL DNAJC21 OLFM4 GTPBP4 ID1 TTC39A MAVS TCF20 SHB CC2D1B MSANTD4 PPP1R16B CYTIP MSRB1 SDHD EPHX2 SEMA4B NAALADL2 TUBGCP3 CPLANE2 ABL1 CALCR PEX26 DYRK2 ZNF732 ASXL1 C20orf173 KDM6B FARSB CCDC179 FRY PLCB1 FIBIN H2BC17 HCCS AP2S1 SLC25A32 DNAJB12 ATP13A3 LETM1 DENND1B MICALL2 VOPP1 TUBB4B ARHGAP35 MYEOV CD47 RRAGC SEC16B CNBP LAMA5 EMSY MCTP2 DYRK1A SSR2 PTCD2 RAD23B TRIM36 DUSP1 SAMD5 ZNF44 PEBP1 CDH11 AEBP2 NKAIN3 PPP1R15B KIF27 TRAK1 PAQR7 MRPL55 DLEU7 ZRANB1 ANKFN1 FAM204A DIP2A PLPP2 BAK1 RBBP8 RAB7B CHST6 BNIP3L OR2AG2 PLAC8L1 CASD1 SMG9 SMIM24 KCNC4 CTNNA1 SNX11 GSTA3 ULK4 PFKFB3 PLAAT2 CD200 MTHFS TMEM218 C9orf152 PPP1R15A PRR15L SLC35H1 LYZ ZSCAN10 CENPW ARHGAP12 PIK3CG CYREN FAM107B BCL2L10 ZNF518A MARS2 ACSF3 KCNK5 WBP4 CHST15 WNT4 ADRB1 BNIP3 TMEM200B PSD4 ULK2 JPT1 EYA1 TTLL2 TMEM39B RIC1 TSEN2 BMPER ZNF217 MFAP3 UNC93B1 LANCL3 NUP35 KRT8 RHOU COBLL1 SULT1C2 OR2B2 RPRML FGL2 GCNT3 CFAP126 DDX18 ZFP64 H4C5 CTTNBP2NL BTNL9 PLSCR2 FOS SEC61B GGCT CEACAM5 NSMAF HSPA6 CHD8 FBXW4 WNT11 SERPINB1 AZIN2 METTL6 DUS3L SLC35D1 MYBL2 SLC9A8 TANC2 TRH SMIM8 TERF1 GPR142 CCT5 SULT1B1 DNASE1 IER5L DAB2IP C1orf159 ZNF524 MGAM ARHGAP18 SYNJ2 LZTS3 MRAP2 CYP2E1 SYTL2 CD34 GUCA1B TMEM229A ATXN7L1 GCNT4 CSE1L NXPH1 SASH1 ST14 ADM RGPD1 ALDH8A1 SH3BGRL2 ZNF451 A4GALT NFIA NRSN2 PRSS16 SHOC1 ACOT11 DNAH5 SSB MBL2 FOSL2 ZNF282 MPHOSPH6 GRAMD4 PLXNB1 AKR1C1 ARHGEF18 PCDHGA1 CRIP3 EIF4EBP1 DNMT3A FOXD4L5 KCMF1 NCKAP5 DSTN ATOX1 PIM3 SPCS3 KPNB1 DNAJC6 SIRPA ING1 ZNF2 PRR15 FAM53A ARHGEF16 GALNT1 CYB5R2 SGK2 FSCB GNG10 OSGIN2 WSB1 TACSTD2 SSUH2 CCN4 DNAH1 PLAC8 NRN1 WDR49 RASGEF1B MXI1 DNHD1 FABP2 PLEKHG6 RAB28 LRGUK PIRT PTBP1 TCIM MFSD1 GGTLC2 GATA6 ZHX3 TMEM184A NFAM1 PAX8 ARHGEF4 LMO3 FAM53B TTC7B LHFPL2 ARHGEF10L IRF1 LRATD1 TMSB4X LIF ENSA SLC25A45 CDCA7 PANX1 TSLIG1 PLK4 CRIPT CLDN14 STEAP4 GLIS2 DUSP5 MAPK1IP1L NINJ2 CEPT1 IRF2BPL SLX4 TJP2 MTNR1A ZNF552 CFAP45 TSPAN9 ZBED11 SIPA1L1 HCAR1 HERPUD2 SPOPL ADGRG1 VPS45 MBOAT2 IGSF10 PRAG1 SLC5A12 KLF6 FAM25C MRPL14 OTUD1 MEX3B HSD17B12 HILPDA URB2 GDAP1 PDP2 CCDC13 PARK7 MMP8 NBPF9 PMFBP1 SUN2 GPRIN3 MED15 ETNK1 GPR132 FOXQ1 KIF5B CFAP69 ABCD3 CMC1 SLC7A7 NUDT4 ADGRG6 CDC42SE2 GABRP S100Z WDR19 SLC25A10 INPP1 S100A11 TOR4A CHRAC1 CRIP2 BAIAP2L1 HSD17B1 TPRKB EPS15 S100A6 HAAO FURIN CDCA2 TARS1 FITM2 RUNX2 ZNF678 ZNF706 MCL1 NUTM2A FGD4 S100A16 ITGA6 ZFP90 CEP128 VN1R1 KCNIP3 TINAGL1 SPATS2 MID1 NMBR CA1 CDRT15 PRSS48 GNL3L IZUMO1R TRMT11 POC1B MED30 PAPLN F11R LCA5 MOGAT3 DNAAF2 BCORL1 C1QTNF6 PDE2A LTBR C2orf81 RNF38 TLNRD1 SOCS1 HECTD1 SNAI1 FFAR2 LRATD2 LCN12 TMEM62 MTIF3 KRAS RGS1 ABO SERP1 CHST12 FAM81A OSTF1 TULP4 CLNK SLC12A2 GKN2 CD37 JUP ZNF462 NRBF2 CTSH CSNK1A1 ZFP36L1 IL10 ACACB SIM2 OR4D9 SPRTN PGLYRP3 SERINC2 BCL9L BEGAIN CYP2C19 SRPX2 NBPF20 CXXC5 EPPK1 GLCCI1 MSMP LGMN WDR45B MORC3 EFNA5 LOXL2 TPRG1 ZNF273 EVA1B ONECUT3 FLYWCH1 TAF8 ZNF606 PPP3R2 CORT SCN4B DDX43 THBS1 ABCB7 RSPH1 CLDN18 AOC1 BCKDHB DDX47 CCZ1B CENPM IL1B RIN2 PGM3 CA13 CHMP6 CIMAP1A RBMX SLC35B4 ZNF486 GNE SLC35G1 TRNP1 GSE1 LGALS3 C11orf58 SAT1 MYLK4 DAB2 PHYH RMI2 KCNS1 BCL6 EFHC1 CDS1 GLI2 CYB5A RPS21 OPRK1 SDC1 SIPA1L2 TLK2 KMT5A CELF6 KBTBD12 CCDC80 FAT1 CDC42EP2 TRERF1 CIMAP1B CHST5 MST1R CEP68 JDP2 GRID1 MND1 TBC1D1 HMBOX1 LGALSL MICAL2 PPCDC CYP20A1 CCDC102B SYNPO TAMALIN SLC10A6 CD160 LRRC37A3 BLTP1 IWS1 C6orf62 FAM50B KY PRELP PRP4K ZNF596 SLC9A4 XKR9 VILL ATG16L2 ZNF417 TESK1 NDRG1 SLC60A2 SUSD1 ARHGAP32 PPARGC1A RSPH3 ASAP2 CDH17 GPR68 PWWP2B NEUROG3 GBP2 HAVCR1 SPIN2B SLC45A4 IFNAR1 NFRKB FZD5 ACSM6 SP3 PDX1 SYF2 CNOT6 EEF1A1 PHTF2 KIAA1671 HMGCR LHFPL7 AP1S3 DEGS2 KHNYN POMGNT1 CALML5 B3GALT5 CMTM6 TBC1D20 ZSWIM6 ZNF764 CCN2 TMPRSS5 CDC42BPG ARL4A SLC45A3 ATG5 MTUS1 FBN1 MRPL42 LIMA1 F3 KRT15 CCDC112 CIB1 CA3 AKR1E2 KCNV2 MADCAM1 PLA2G4F NTAQ1 CLDN4 H2BC9 MOB2 MBNL1 STMP1 TPBG RTN4RL2 CDH8 H2BC11 EGR4 CST7 ZNF608 ARFGAP3 ARGLU1 GRIFIN DOCK1 LGALS3BP ARL13A CISD1 ZKSCAN2 FBXO10 PPIAL4G TRPA1 UTRN PCDH1 PROS1 CCDC196 CDK5RAP3 GRIP1 ATG14 PRELID2 ZNF813 HIVEP2 SENP8 PDHX NRARP RREB1 ETV1 ABAT MDM4 PAWR MPHOSPH8 CCNL1 NADK GPR37L1 SEMA4D PRDM1 H2AC11 FAM161A ATP2A2 BTBD16 HIVEP1 EEF1E1 ZNF888 RPL22L1 GGA2 IMPA1 CTRC GPKOW ATF3 CD24 SHANK2 EREG BCL3 CERK BAAT CYP2C9 SPRED2 BUB3 SLFN12L ITGA2 EPN1 SLC38A4 TMEM67 TDRP TRIM7 ZNF680 ARHGEF2 GC PIK3C2B NAPEPLD CRYBA2 SEMA4A DDX56 PRKD3 LYPLAL1 FAM177B TOB1 ZNF184 SLURP1 GPD1L NBPF8 NCOA1 EML6 SYNE3 IPCEF1 CMTR1 GLOD4 CHRDL2 TNFRSF1A NMD3 FEM1B MAPK13 AGR2 MGA NQO1 KSR1 SMOX NUDCD1 ISG20 TMEM98 FAM20C TLR3 THBS2 VDAC3 RRM2 BRF2 FOXA1 DNAJC12 HSP90AA1 NRG1 PSCA HTR1D UNG OVOL2 KDM4C ZC3H12B FAM90A26 PTH1R CFAP144 LRIG3 CELSR1 ZNF609 H3C4 CDRT4 FBXO32 PIK3C2G ZC4H2 ACVR1C RPN1 TRAF6 MTAP AGR3 TRAF2 CCDC70 KITLG DCAF4L1 GRB7 ZNF782 ATP10B ATP5PO GDAP2 ETS2 SEMA4G ELF3 EOMES TAS2R38 CALM1 SOD2 GPR157 BEX3 ARFIP2 NUDT12 NAV1 MAGIX GABARAPL2 SLC5A9 FADD NAB1 ADNP HMX1 BDH1 NANOS3 MGST1 SPMIP3 HNF4A MGAT5 RNF135 TNFRSF11B H1-3 PIK3CB NOD2 ASCL2 AKR1C2 RHOT1 CABLES1 PER2 CENPV SFMBT1 STK39 ZC3H12D GGT1 HOXB3 MCM5 FRS2 OR13H1 TNIP1 IL15RA AHSG C1GALT1 KRABD4 BRI3 CYP2S1 RC3H1 TMEM185B MYH14 GPN2 HGSNAT CLDN3 C2orf66 IPPK C10orf120 PCMTD1 DUSP6 NOLC1 NFATC2 FBXW10B STS ACP6 ANKRD40CL SPINK1 CA4 HS6ST1 RBM15 BATF3 C6orf132 CRELD2 GTF2H5 PLXDC1 RPS16 H2AC6 ZNF493 PRRC2B FCGR2A NT5C1B MRPL33 SOCS3 SAYSD1 TP53AIP1 CYP2A6 CYP4F8 ENOPH1 ASB1 ZNF185 COQ2 EPHA2 FIGNL2 HPX CFAP65 PROC CELF5 NBPF19 OPHN1
Column: elife-80840-supp1.xlsx-All_eRNAs-Gene_Name; elife-80840-supp1.xlsx-All_eRNAs-Gene_Name2
Caption: high-confidence set of 4600 potential eRNA containing enhancer regions in OAC and Barrett’s patients (**Supplementary file 1**)  All expressed eRNAs identified in Barrett’s and OAC samples

Genes (295): RTN4RL2 CDH11 NFIA MBL2 CLDN18 BTBD16 CEACAM5 IGSF10 PRSS48 INPP1 CYB5R2 SLC9A4 SMG9 PER2 FABP2 ABO CELSR1 CA13 OPRK1 CD34 GPR142 DAB2 S100A6 GSTA3 XKR9 CTTNBP2NL OTUD1 EYA1 MSMP EFNA5 GCNT3 PSD4 ZNF596 NUDT12 PRELP PEX26 KDM6B H2BC9 PDP2 UNC93B1 CD200 CRIP2 ISG20 FFAR2 THBS2 CYTIP PIRT MST1R ZNF608 TMEM229A HPX CELF5 ID1 PSCA KRT8 FLYWCH1 GSE1 ARHGEF16 CDH8 GATA6 WNT4 MTIF3 TMEM39B CPLANE2 SYNE3 KLF6 ZNF44 TLR3 CLNK PIK3C2G LRATD1 RHOU ARHGEF2 GPD1L ETS2 CYB5A SMIM24 NDRG1 RSPH1 ST14 TCIM FAT1 CYP2C19 SDC1 CCN2 SEMA4G EFHC1 SIM2 FOXD4L5 LETM1 PHTF2 DSTN ZNF518A MORC3 SDHD S100Z SLC12A2 LHFPL7 C1orf159 AKR1C1 CCDC70 SLC7A7 NT5C1B KIAA1671 CCDC179 SIPA1L2 CDK5RAP3 LGALS3 FAM90A26 GPR3 PDX1 CCN4 ATP5PO PLAC8 SPATS2 TSLIG1 CENPV BAIAP2L1 TMEM98 FOSL2 CDH17 ASAP2 SEMA4B TMEM62 TTC39A GCNT1 CTRC SYNJ2 TACSTD2 ZSWIM6 SOCS3 SLC45A4 KCNIP3 AKR1C2 IMPA1 TESK1 EEF1E1 ZNF273 HTR1D PTH1R CHST5 ELF3 RPN1 CDC42BPG CCDC112 DUSP1 RIN2 MND1 TOR4A ANKRD40CL CYP4F8 ULK4 MGAT5 MTNR1A AOC1 B3GALT5 TRNP1 KHNYN NFAM1 RRAGC TMEM184A BDH1 SLC35B4 TSEN2 FOS ZNF888 COBLL1 GPR37L1 SAYSD1 NANS RAB27B EFNB1 CCZ1B CST7 CCT5 MOGAT3 HOXB3 CIB1 SULT1B1 CRYBA2 ASB1 MRAP2 FAM81A ACSF3 SSR2 EPHA2 AGR2 C2orf81 JPT1 MAVS ZC3H12B FRMD3 DNAH1 SCN4B MRPL55 FAM177B PHYH MBOAT2 PLPP2 PLA2G4F CD24 PROC CCDC196 IL1B MYH14 DNAJB12 FAM107B NSMAF FGD4 SLC25A10 EIF4A2 SASH1 BEGAIN TRERF1 TINAGL1 SH3BGRL2 EOMES DUS3L TMEM200B ETNK1 CERK GRID1 TOB1 DDX18 ATP10B PRAG1 HMX1 CYP20A1 SYNPO ACACB TNFRSF1A LRIG3 MXI1 DEGS2 S100A16 ARHGEF10L KDM4C PCDH1 RAB7B CYP2C9 GCNT4 SLC5A9 SEMA4A FBXW10B PIM3 GRAMD4 PWWP2B KRT15 CTNNA1 GC KCNC4 UTRN TJP2 BTNL9 EPHX2 KIF27 NFRKB ADRB1 NCOA1 NINJ2 STK39 PRR15L TMSB4X NANOS3 CFAP65 FRY PPARGC1A SENP8 ARHGEF19 ABCD3 KCNK5 LHFPL2 CFAP45 HOXA13 JDP2 EPS15 ARHGAP12 VDAC3 SAMD5 VILL GKN2 C2orf66 FOXA1 ANKFN1 PLAC8L1 ADGRG6 PAPLN MTHFS POMGNT1 BCL9L CHST6 MED15 RSPH3 KBTBD12 ONECUT3
Column: elife-80840-supp3.xlsx-BO_DEE_genes-Gene_Name; elife-80840-supp3.xlsx-BO_DEE_genes-Gene_Name2
Caption: in OAC (Supplementary file 2) and 670 to be more active in Barrett’s patients (**Supplementary file 3**)  eRNAs upregulated in Barrett’s

Genes (1060): FAM177B FHL1 SLC28A1 ADCY6 ALDOB PAPSS2 RAB27A TBX3 VIPR1 ETFDH ATOSB SIDT2 PLP1 CTNNA1 TACR2 CDC50B PAFAH2 SEMA3B NR4A1 GCNT4 MMP15 CREB3L1 SMPD1 OTC EYA2 NXF3 SLC25A1 SLC6A12 LDHD ABCC11 HSD17B6 TTC39A TMEM238L SUCLG2 FRAT1 RNF152 LINGO4 SPHK2 ACRBP TMT1A FAM151A NT5C1B CLEC3B MYRFL RORC HBEGF SULT1E1 BPNT1 SSTR1 GUCD1 TLN2 ZBTB7B CCDC89 NR0B2 IL17RE LARGE1 PGBDF AKR7A3 CYB5A MUC13 ANO5 EFNB1 TRPV3 RDH5 KRT8 PDE2A WFS1 IGSF10 DHRS4L2 SLC26A3 ADGRG4 INSRR APOB TPMT HMGCS2 MIGA2 FABP1 TEX35 PRLR ASPHD2 RNF150 BCAS1 IHH ZNF536 PYROXD2 CCDC125 ACY3 TEDC1 SMIM14 ANKRD24 ELMO3 VDR TRAK1 SGSM1 NCKAP5 ADGRG6 A1CF NUDT18 KLF4 TTC22 CA2 EEIG1 UBXN10 ACAA1 TNFSF13 MRAP2 GLYCTK CYP2C9 ID1 FAM161B TPSG1 KLC4 GALNT12 SLC7A8 SULT1A2 AP1M2 ELAPOR1 GIPR SLC2A4 HPCAL4 PTGDR2 C1orf115 JAM2 SLC2A10 FBXL22 CIMAP1C GFRA2 CCDC88C NR1H4 UGT1A10 SLC13A2 RXRG PLEKHG6 GMDS C6orf58 ETNK1 SLC6A19 B3GALT5 AFF3 ADCY5 TRPC7 SCARA5 SPAM1 CHD9NB SLC22A23 MT1G SLC34A2 RAB44 DDX60 GIP SHISAL1 NAT2 ACBD4 TMEM82 IL1R2 RNF128 CADPS ITLN2 SLC44A4 NUTM1 SNTG2 CAPN13 OASL TMEM61 GSTA1 LSS GDPD2 SI MISP3 VWA3B KLF2 CKMT1A PLS1 VSTM5 RPL10L ABHD14B SIGLEC6 TRIM54 LGALS3BP USP54 LRRC3B UGT1A4 SLC38A11 CRB3 NMNAT1 VIT CAMSAP3 ABAT TFCP2L1 XK HADH SULT1C3 CILP SCUBE1 SMIM31 ANKRD40CL CCDC25 SCNN1A ENTPD8 FAM107A SLC6A8 ARRDC4 HSD17B11 ASPA RASAL1 ZNF575 FAM135B DIRAS1 DQX1 TLE5 DOP1B KCNK10 DGKA CPD NR1I2 RAB26 NMUR2 SORCS1 NPAS4 TSPAN1 NQO1 TRIM36 BCL2L15 TYRP1 GSKIP AHNAK SLC35D1 PLEKHH1 ADCYAP1R1 FMN1 HPGD TDP2 FLNB ST6GALNAC1 MXD4 AKAP19 TAGLN GPIHBP1 GSTM5 TMEM98 TMEM150B LETM1 FGF10 MUC5AC PCDH19 PRKN RIMBP2 ARHGEF16 TRIM3 SIRAL1 TREH INSC GPD1L GAS2L2 FBP1 CANT1 CLEC20A PKNOX2 UBA7 SLC16A2 SLC7A9 UQCRC1 HOXB13 ZMYND12 CYP1B1 CCDC171 HMGCLL1 LIMCH1 STAP2 PCSK5 GREM2 NAT8 MST1R CFTR TMEM184A PLIN1 HYAL1 PNCK CLCA1 LRRC66 ABCG2 FAM149A UGT2B15 MS4A8 INSL5 INF2 COL17A1 BAIAP3 EPS8L3 P2RY14 CASZ1 HHIP SH3RF2 KHNYN ADH1B CASP7 MEP1A REP15 TSPO SLC25A20 MYPN CBR1 HOXB3 LMTK1 APOBEC1 CLDN23 RBM47 ANKDD1B ARL14 JPH2 ACTC1 TMEM125 ATOH8 SEMA3G LGALS3 TLL2 MROH9 ITPKA CKMT1B SLC17A8 SH3BGRL2 KLHL33 DISP2 CPB1 MYCN SMCO4 CSRP1 CGREF1 FAM3D DGKQ OMP MOGAT3 SEC16B NAT1 PCSK2 TMEM164 RIMKLA SGSM3 LRRC31 PGPEP1 BTD STXBP6 SMPD3 MPST CTSE ALDH3A2 CTSG SLC51B CNDP1 AKR1C3 LMO4 RHBDL2 SLC3A1 VWA5B2 RORB CADM3 ROR1 KLHL3 NKX6-1 ACOT11 SULT1B1 ELOVL6 MYORG CD24 TMEM132C PAQR8 UGT1A7 GALE NUDT8 ITM2C NECTIN3 ACE2 BLNK EPHA10 ACOX2 HOXB6 CEACAM18 MS4A12 CIROZ LMOD1 F2RL1 LDB3 CCDC68 TMEM54 CHST5 HPSE2 FAM3B KCNK3 TENT5A CLRN3 HIGD1A EXD3 SLC25A42 SLC10A5 GPAT3 XKR4 ACSM1 ATP2A3 PIGR SLC37A1 LTK GPD1 CDS1 CFI SLC4A10 ERLN PRDM16 AK4 SEC14L5 GMPR CRYL1 SMIM44 PEX11A UNC5D EVI5L PARP3 DACH1 GPER1 VIPR2 GPR142 KCNJ3 DMD SLC17A4 SDCBP2 BCAR3 DDX60L COL4A6 UGT2B11 SULT1A1 RYR3 TLX2 PRKCD AKR7A2 TLR3 TMEM229A PTGER2 CRACR2B FAM234A RAB3B ANG PRSS12 GNG7 TTC36 WWP2 ADH6 SLC16A9 MINDY1 RSPO2 MGLL NT5C1A CCL21 SAMD13 SLC1A1 DOK4 IQCN ATP8B1 SGK2 SOX10 UGT1A9 MAPK3 PGM5 GPR35 RHOB ACER2 TJP3 AOC1 MPZ BTNL8 TCF21 PRR15L TMEM25 TMEM171 FXYD3 RHOC IQGAP2 NGEF MLPH TMEM35A GJB1 ALDH18A1 CRIP1 XRCC4 PROM2 RCAN2 FRMD3 KAZALD1 CEACAM5 ADH4 GGT6 REG4 IL17REL PLA2G4F MARCHF3 SLC28A2 MLN UGT1A8 C1orf210 PTK6 ASAP2 SYTL4 NRG4 GSN RNF112 CNN1 EPHX2 GUCA2B CAPN6 FLNC GBP3 HES6 LRATD1 PGM1 MACIR VSIG2 SLC43A1 MEP1B ADAM30 PLGRKT PERCC1 ASB13 GRIK3 TPD52 SLC27A2 MT1H AADAC MVD MS4A10 ARHGDIG HNF4G TTLL6 SYNM CEACAM6 SLC51A TMEM100 AOC3 JDP2 EHHADH FOS RAB37 GCNT3 OCEL1 NR3C2 ERN2 TPM1 CNNM4 CDHR5 ACKR4 SOSTDC1 IFT27 STARD10 FLVCR2 SULT1C2 TP53I3 GATM SACK1E ADM2 SIM2 NR1H3 C8G TUBAL3 EPHB3 GCG TNFRSF11A MUC17 ZNF837 SERPINB7 AP1S1 CFL1 RETSAT HOXA13 PHYH CYP3A4 BDH2 FBXL15 SIAE MAOB NKX2-3 CCDC159 GUCA2A LEAP2 CBLN1 SCIN FABP2 VWA2 ALDH2 QSOX1 PKD1L3 BAIAP2L2 SLC9A4 NTRK3 CRLF1 HECTD3 SLC39A5 SDSL PHLPP1 NME5 TMEM252 PSD PLCE1 CPT2 GKN2 C2CD2L PHETA1 DNAJC22 SHROOM3 VSIG1 SMIM33 EDEM3 HSF4 FBLIM1 GPR39 AMPD1 TMEM229B MMP28 UGT1A1 AMN KCNK16 SLC25A34 CYP2C19 TLE6 SPATA18 ADH1A HDHD3 PIERCE2 PTGER4 CCL28 BHLHE41 ECRG4 CDH19 ARX TRNP1 SYT16 HOXB2 CMBL ITGA8 SYTL2 AK7 MOB3B MT1M CRAT MYO5C MAOA SMIM32 FAM114A1 FHIP1B DEGS2 AKAP7 SULT1A3 USP2 TMEM220 NHERF1 FAAH FMO5 FRMPD2 PXMP2 GSTZ1 TFF3 PRKACB TMEM253 SLC9A2 CAMK2N1 SMIM5 LRRC3 NOVA1 DHRS9 CIST1 ENTPD2 NAGPA HMGCL ANPEP KBTBD12 RASSF7 CYP1A1 TPSD1 SMPDL3A OTOP3 ZG16 ALS2CL FHL2 ACKR1 HHLA2 MITF AGR2 MUSK INSIG1 IGSF9 P3H2 SPPL2B SPACA4 CYP4F12 SLC35A3 PYGB PAX4 VSTM2A NOL4 BICDL2 HEPH ADAM33 GDPD3 MT1A ABHD6 NOXA1 LCN10 MOGAT2 FER1L6 SCGB3A1 SST KLF3 SYTL5 GKN1 PLLP CC2D1A TNXB CDHR2 CROCC2 RSPO1 PLAC8 TLCD2 STS PFKL ABHD2 ETFB NPAS1 LCN6 ACADVL CMTM4 ADAMTS15 GLP2R SPPL2A SIRT7 LGI1 SLC5A5 TM4SF20 C1QL1 PCSK7 HSPB6 PDCD4 AXDND1 TM4SF4 SLC35C1 PDZK1 STAB2 ATP1A2 HRCT1 APOC3 MYO7B PITPNM3 PDE4C CA7 PPIP5K2 ETHE1 ATP2C2 FCGBP WNK4 PDE7B GALNT7 CELF3 UNC13B PGCKA1 FAM171A1 TRHDE STUM CYSTM1 FUT3 TEX11 USH1C ACACB CES3 ANKRD9 GJC2 RAPGEFL1 IRX5 ALKBH7 CIB1 CES2 TFF1 PEX26 SPDEF ACO2 INPP5J MID1IP1 STYK1 GALNT6 AGR3 C3orf85 CHRNA7 MFAP4 LEFTY1 GPT GMPPB TMPRSS6 C4orf33 KLHDC7A TM4SF5 MPND NKX6-2 NUDT12 HMGCR PSCA MT1E SELENBP1 RHOF TM9SF3 NWD1 ADAT3 BEST4 CCDC178 C16orf89 GOLM1 CDH1 FBP2 ISG20 B4GALNT3 ZBTB7C DPP4 SLC5A1 ALDH3B1 OCIAD2 EPB41L4B TAS1R1 ABCC8 PPP1R14D GALNT4 MAGIX PBLD NRXN1 CLDN5 ITM2A MNMIP1 SLC39A14 GPA33 ENTPD3 DNM2 ST14 SERPINB6 KCNB1 ABCD3 ABCC3 ANKFN1 RETREG1 ADRA2A DES ZFYVE28 FSIP2 NPDC1 SRPX MCRIP2 FEV PPP1R16A ADGRB3 SEMA4G PLEKHJ1 ACSS2 ANK3 RSPH1 NPHS2 NR2F6 RGS2 CASR ZNF488 LGI4 CNDP2 GLDN MUC6 STMN2 OSBPL7 MUC7 SCN7A RAI2 GSTK1 MARVELD3 SYNPO2 CHP2 GRAMD1B MYOCD PRKAR2B ASXL3 SLC5A9 MKRN2OS ACTG2 TRIM74 SPIRE2 HGD MAP1LC3BP1 AKR1B15 MYO5B AQP10 SMPDL3B OPN4 SLC9A1 ZZEF1 PKIB CAPN5 MAML3 KIAA1671 PHGR1 CAPN9 PEX11G BMX DEFB131A BCHE PTPRH TSPAN3 HOOK2 ZDHHC3 GLB1L2 UGT2B17 RGS11 PWWP2B OVOL2 VILL RELN CRELD2 ATP7B TMEM139 TOB2 SOD3 ECHS1 KCNN4 AKR1B10 PKHD1L1 IL10RB CYP4F2 FUCA1 CA1 SIRT6 BCO1 PLIN4 SLC25A23 FA2H TRANK1 TEKT5 PADI2 ADH1C PRDX5 STX19 FERMT3 MYL9 ZFPM1 GLOD5 RASEF CDH17 PRRT2 TTC38 TRPM4 CA14 MISP SHROOM1 PRR15 CHADL ARHGAP44 STBD1 HSD11B2 ARSA NDRG2 FMOD DPT PLXNA2 NOTO PLCD3 FKBP1B TSPAN8 RAB27B ANXA10 MPC1 PIP5KL1 AKR1C1 CYP2S1 TMPRSS15 JUN RASSF6 CEP170B NEUROG3 PACRG AKR7L SLC33A2 LRRC19 TEP1 GNA11 TRIM73 DCX BTNL3 CAPN8 ENTPD5 SLC4A4 LIMA1 DAPK2 FBXL8 PDZRN4 MYO15B NOSTRIN MMRN1 KCNK5 GALNT5 TMEM59L LTBP4 B3GNT3 NHERF4 LPCAT4 GALNT10 SLC67A1 TST PPARG SYTL1 AHCYL2 MGAT3 ABO SMIM22 MT1F PLCB3 ZNF491 NHSL1 TBX10 GALM P2RX2 BTBD17 MVP TMEM53 KRT19 CASQ2 MALL PLAAT2 C2orf72 PTPRN2 CACNA1A STARD4 CIDEC SLC6A20 SLC45A3 SCP2 CRACD SHD TM6SF2 CLU PER3 MATN2 AGAP9 NDST3 PPP1R36 GAL3ST1 ACADS CLTB TEF C6orf141 GRAMD4 CORO2A HSD17B2 SMIM24 PTGDS ASIC4 FOXA3 CYP2C18 COL23A1 HMCN2 MYO1A GPRIN1 C11orf86 LRRC74B GLP1R S100P
Column: elife-80840-supp9.xlsx-BO_DEGs-Unnamed_0
Caption: genes preferentially expressed in OAC or Barrett’s and performed GO-term analysis (Supplementary file 8, **Supplementary file 9**)  Genes upregulated in Barrett’s

Genes (1059): PTPRN2 NAT8 MEP1A DNM2 ERN2 KLHDC7A ACY3 AK4 SH3BGRL2 SLC9A1 CELF3 GPER1 SLC33A2 ETFB NPHS2 C4orf33 CAPN6 TLL2 TLR3 MYO1A GSN ADAMTS15 ATP8B1 MAP1LC3BP1 PAPSS2 ATP1A2 LMTK1 NECTIN3 CYP2S1 SMPDL3B PDCD4 UGT1A9 RPL10L CPT2 GPD1L PPIP5K2 GLB1L2 ZNF491 VSTM5 TMEM98 TMEM54 HSPB6 CNNM4 LSS NAT1 SPDEF INSIG1 MYRFL HSD11B2 CYP4F2 RNF112 ZZEF1 NKX6-2 CCDC171 STMN2 TAGLN CFL1 UGT1A1 TMEM100 SLC17A8 C8G GALNT4 LPCAT4 ST6GALNAC1 GPR39 DACH1 SMPD1 SLC35C1 PRR15 SCNN1A GNA11 COL4A6 LCN6 HOOK2 IQGAP2 SLC38A11 SULT1C2 CCL21 ACADS CAPN5 ASPA CASZ1 HECTD3 FA2H CLCA1 ZFPM1 TSPAN1 IL1R2 CYB5A XRCC4 BDH2 OCIAD2 EYA2 CREB3L1 CROCC2 SMCO4 MLN C3orf85 HSD17B11 CA1 MATN2 SIM2 FKBP1B SIRAL1 FAM135B EXD3 PHGR1 C16orf89 PLIN4 B3GNT3 AKR1C3 TRIM73 ACRBP HOXB2 TRANK1 PLA2G4F OVOL2 IL17REL SLC39A5 GDPD3 RBM47 VWA5B2 KCNK10 SLC28A1 EPB41L4B FSIP2 RDH5 SYT16 USP54 NEUROG3 RASSF6 HSD17B2 ATOSB ABCC8 LTBP4 LMOD1 LDHD ADAT3 TM4SF4 COL17A1 RAB3B UGT1A3 STAB2 GCG PAQR8 PIP5KL1 PRLR PBLD PIERCE2 CAPN9 PDE4C ACAA1 SNTG2 HES6 NMNAT1 NME5 TSPAN3 SLC45A3 CRACD SLC22A23 FBXL8 RASAL1 PRKN MYORG PGM1 UNC13B MAPK3 SIDT2 ST14 PRRT2 CD24 FAM177B MUC17 MVP GPD1 RHOC UGT2B15 TMEM252 C11orf86 HMGCL ZFYVE28 GRAMD4 CSRP1 CGREF1 IL10RB SMPDL3A SLC3A1 AP1S1 FABP2 SHISAL1 SLC43A1 SULT1C3 SH3RF2 CASP7 PCDH19 NXF3 AOC1 DISP2 TNFSF13 SYTL2 BCAS1 RORB RAB37 SULT1A3 FAM3D SULT1B1 PLIN1 MS4A8 TMEM132C SST PTGDS SAMD13 LIMCH1 MIGA2 CHADL BTNL3 ANKFN1 TP53I3 MALL KLF3 TPSD1 STARD4 GNG7 LTK PDE2A GUCA2A BEST4 ELAPOR1 DCX DEFB131A BAIAP2L2 NGEF SDCBP2 LIMA1 ZMYND12 WNK4 PFKL SPPL2B ACOX2 ITPKA ANKRD9 SSTR1 BAIAP3 STS WFS1 DHRS9 SLC67A1 UNC5D STAP2 TJP3 PHLPP1 FBLIM1 ZNF837 CDHR2 RSPO2 STXBP6 IFT27 SCUBE1 RSPH1 SLC39A14 ARX HMCN2 EHHADH ITM2C GLP1R SPHK2 CCDC178 TFF3 TACR2 SMIM33 PRR15L ANXA10 CLTB AADAC ADH1A NHSL1 SLC7A8 DOK4 KRT8 NR1H3 PAX4 SLC2A10 ABHD14B ABAT FRMD3 SRPX SLC6A12 GAS2L2 CLDN23 MOGAT3 SULT1A2 AMPD1 ANG NAGPA CTSG CCDC159 SIGLEC6 C6orf58 KLF4 CLEC3B DPT GKN1 TMEM229A PXMP2 FOXA3 HNF4G CRYL1 P2RY14 KLHL3 ALDH2 FAAH BLNK MAOA AKR1B15 RELN SMIM5 VWA2 BTBD17 PSCA DAPK2 MYO5C ARHGEF16 PRKCD TM4SF5 TMEM82 GALM PLA2G2C ADGRG4 MEP1B ALDH18A1 ACSS2 AGR2 PLLP IQCN LMO4 WWP2 CBR1 BTNL8 FAM114A1 IGSF9 ADAM33 LGI4 PEX11G SMIM32 UBXN10 ITLN2 NWD1 SLC7A9 CNN1 AKR1C1 CMTM4 AK7 TMT1A ALKBH7 GJB1 B4GALNT3 ZBTB7B UGT2B17 AKR7A3 GIPR ETNK1 TLCD2 MPZ TPM1 RNF128 TRIM54 RNF152 MAOB P3H2 PKIB ENTPD3 ARHGAP44 PROM2 CRAT SHROOM3 MYO15B CORO2A XK FBXL15 EPS8L3 MYO5B CYP1A1 INPP5J IGSF10 ADAM30 MLPH ROR1 NQO1 HOXB13 TTC22 SEMA3B GUCA2B FXYD3 HYAL1 HMGCS2 FHIP1B GPIHBP1 PLEKHJ1 FAM3B SORCS1 NPDC1 TM6SF2 TEDC1 NT5C1B ANKRD24 TMEM238L CEACAM5 FCGBP SGSM1 TPSG1 ACKR1 FOS UQCRC1 ASPHD2 GPAT3 XKR4 KIAA1671 KHNYN TRNP1 ATP7B BCHE FUT3 TLX2 TRPV3 TOB2 CAPN8 CTSE FAM149A SHROOM1 SCP2 SPACA4 SMPD3 ZBTB7C SLC5A1 FAM151A PPP1R14D SLC9A4 HMGCLL1 TEX11 GPRIN1 AQP10 KAZALD1 DQX1 MPST SLC27A2 MGAT3 MT1F ADH1C SYTL4 CNDP2 RORC LEFTY1 USP2 SEC14L5 ENTPD5 SLC5A9 ABCC11 CYP2C18 ACACB PTPRH PRDX5 ADGRG6 CDHR5 PRDM16 TMEM125 MNMIP1 HPCAL4 ISG20 PPP1R36 MUSK MT1G SLC6A8 TMEM220 CEACAM18 PLAC8 BPNT1 SIRT7 GBP3 ADH1B EFNB1 MPND HSD17B6 SIAE PHETA1 RCAN2 NCKAP5 HPSE2 PGBDF RAI2 CHP2 ACTC1 GCNT3 KCNK5 HOXA13 PTGER4 ASB13 HDHD3 MOB3B GPA33 DIRAS1 FLNC PRSS12 TMPRSS6 SLC51A SIRT6 SPATA18 NHERF4 GRAMD1B OPN4 SOX10 BCL2L15 TMEM164 CCDC68 FAM171A1 CYP1B1 RASSF7 CPB1 TLE6 RETREG1 SLC51B CYP2C19 NOTO CIB1 CFTR SPPL2A SLC35D1 CES2 ZG16 SLC2A4 RNF150 TMEM139 ACE2 JPH2 PLXNA2 CA14 VIPR2 CRELD2 SLC44A4 MT1A MS4A10 SEMA4G AKR1B10 NUDT8 RGS11 CRIP1 NOL4 OTOP3 FER1L6 NR2F6 AHNAK KCNK3 TMPRSS15 MYO7B INSC ZNF536 CANT1 SLC1A1 CADM3 TBX10 ACER2 TBX3 UGT1A10 GGT6 FHL1 NOSTRIN MXD4 CRACR2B ALDOB ABCD3 PCSK5 REG4 APOB AOC3 SCN7A RHOF ALDH3B1 PKNOX2 GALNT5 TTC39A ENTPD8 SLC6A20 NHERF1 FAM234A AFF3 CKMT1B NTRK3 TYRP1 CBLN1 ABHD6 DNAJC22 TM9SF3 PLS1 ETHE1 NUDT12 FBXL22 C6orf141 NMUR2 GLOD5 TLE5 ITM2A PRKACB ADM2 FRAT1 MST1R ZNF488 SLC9A2 ASAP2 NDRG2 NR1H4 TRHDE NPAS4 MARVELD3 TFF1 AGAP9 SMIM31 TMEM61 CCDC25 MYPN GSKIP KCNJ3 ADCY5 PLEKHH1 TDP2 GREM2 SLC34A2 NRXN1 GALE FLNB SLC4A10 IL17RE PPP1R16A KLF2 DMD GPT CRLF1 ZNF575 BCO1 MYCN FMN1 RASEF NDST3 SERPINB7 JDP2 TTC38 PSD MRAP2 DDX60 TSPAN8 PLGRKT MISP FAM161B HHLA2 CDH1 RIMKLA ANO5 CADPS CYP4F12 SMIM22 LRRC31 CES3 SPIRE2 ADH4 TMEM171 INSRR HIGD1A TUBAL3 CA7 PLEKHG6 ARHGDIG PCSK7 COL23A1 RHOB GSTM5 FEV DPP4 SLC25A20 SLC4A4 RAB44 NUDT18 ABCG2 MYOCD CCDC125 B3GALT5 ECRG4 MT1M TPMT MACIR BTD LARGE1 SERPINB6 MUC13 SLC28A2 RAB26 PWWP2B MROH9 VWA3B SULT1E1 AXDND1 ATP2C2 MS4A12 C1orf115 LINGO4 PCSK2 C2orf72 MID1IP1 RAPGEFL1 CA2 RAB27B IRX5 HOXB6 SYNPO2 APOBEC1 ELOVL6 GCNT4 HEPH KCNN4 RGS2 SLC25A42 ATOH8 LGALS3 SUCLG2 UGT1A5 SCIN VSTM2A MITF LRATD1 PER3 FABP1 FRMPD2 TPD52 FERMT3 MINDY1 PYROXD2 RHBDL2 CEP170B SLC17A4 PDE7B CCL28 FGF10 ECHS1 S100P HGD EPHB3 SLC13A2 PGCKA1 PKD1L3 TTLL6 LRRC66 TNXB PEX11A SMIM14 LRRC19 TMEM59L GLP2R A1CF ACSM1 SLC35A3 DOP1B INSL5 SYNM CDC50B DGKQ ITGA8 KRT19 TM4SF20 TEKT5 AKAP19 RIMBP2 HBEGF GMDS SYTL5 HHIP HADH GALNT6 STUM SLC6A19 PRKAR2B LGALS3BP CLU MMP28 STBD1 CLRN3 UGT2B11 CPD ANK3 ZDHHC3 ARSA ASXL3 ADRA2A LCN10 BICDL2 MGLL EPHA10 TRIM36 GKN2 MPC1 HRCT1 GRIK3 SHD PDZK1 SELENBP1 MUC5AC CNDP1 CYP3A4 VIT GFRA2 CYP2C9 GSTA1 ACADVL SPAM1 ABO GAL3ST1 FAM107A PGPEP1 TEF USH1C ACBD4 TEP1 TST AGR3 STX19 GPR142 OCEL1 ASIC4 SLC25A1 CDS1 DHRS4L2 CASQ2 ADCY6 TRPC7 TMEM150B SLC5A5 CHST5 STARD10 LRRC74B MVD CACNA1A GALNT12 KLHL33 DGKA MOGAT2 MUC6 LDB3 MFAP4 SCGB3A1 MCRIP2 CILP CAPN13 SLC26A3 ADCYAP1R1 CDH19 ELMO3 ACO2 NR3C2 MAGIX GIP CMBL CKMT1A MMRN1 PLCB3 INF2 GJC2 AHCYL2 SCARA5 HPGD NT5C1A LRRC3 P2RX2 MYL9 UGT1A4 TLN2 FLVCR2 C2CD2L NKX6-1 JUN TRIM74 SOSTDC1 SLC25A34 SLC10A5 AKR7L F2RL1 KBTBD12 TMEM53 KLC4 SLC16A2 GPR35 TCF21 UGT1A8 PYGB NR4A1 C1QL1 TAS1R1 SEMA3G TSPO VSIG2 UGT1A7 VIPR1 PEX26 PIGR PTGER2 NKX2-3 GDPD2 GLYCTK ENTPD2 RETSAT GATM CYSTM1 CFI CAMSAP3 NPAS1 SACK1E TREH RAB27A PKHD1L1 NRG4 NR1I2 NBL1 ANKDD1B LEAP2 UBA7 ERLN PGM5 CCDC88C SMIM24 TTC36 FBP1 CLEC20A CRB3 PACRG KCNB1 BCAR3 AKAP7 SLC16A9 GALNT7 SOD3 SLC37A1 ANKRD40CL SI CDH17 PDZRN4 GMPR VDR PLAAT2 GALNT10 EDEM3 ATP2A3 IHH PAFAH2 FBP2 TENT5A JAM2 MUC7 SULT1A1 ARL14 LETM1 ANPEP RYR3 PPARG TMEM184A C1orf210 NAT2 GMPPB OTC TMEM25 PLP1 CLDN5 ADGRB3 APOC3 EVI5L ETFDH EEIG1 DES CCDC89 CC2D1A ADH6 AP1M2 TNFRSF11A CEACAM6 PARP3 TMEM35A TRPM4 TRIM3 LRRC3B FUCA1 GLDN MMP15 PHYH SLC25A23 FHL2 PNCK NUTM1 CIROZ ABCC3 NOXA1 MT1H NOVA1 TEX35 SGSM3 QSOX1 OASL PLCD3 RXRG PTGDR2 CIDEC KCNK16 RSPO1 ARRDC4 GSTK1 PITPNM3 AMN EPHX2 OMP PADI2 GSTZ1 VILL HMGCR ABHD2 MAML3 FMO5 TRAK1 HOXB3 AKR7A2 HSF4 ALS2CL NR0B2 FMOD CTNNA1 DEGS2 GUCD1 SDSL PLCE1 SYTL1 CASR MISP3 SGK2 OSBPL7 BMX SEC16B MKRN2OS CIMAP1C MT1E TFCP2L1 BHLHE41 TMEM253 TMEM229B VSIG1 DDX60L LGI1 ID1 ACTG2 ACOT11 REP15 PTK6 ALDH3A2 STYK1 ACKR4 GOLM1 CHRNA7 CAMK2N1
Column: elife-80840-supp9.xlsx-BO_DEGs-Gene_name
Caption: genes preferentially expressed in OAC or Barrett’s and performed GO-term analysis (Supplementary file 8, **Supplementary file 9**)  Genes upregulated in Barrett’s

Paper: PMC9998086 (part 1 of 2)
